Source: Rummagene, which extracts columns of genes from supplementary tables. Genes are given as human symbols even where the study used another organism, and not in the table's order.

Genes (23): SMAD4, ROS1, TP53, FOXP1, COL1A1, ADGRB3, ATR, BMPR1A, LRP1B, ERBB3, ADAMTS20, SYNE1, TCF7L2, EPHA3, MYC, APC, KDR, SMAD2, KRAS, FBXW7, TAL1, PIK3R1, ARID1A
Column: Table_1.XLSX-Supp_Table_1-Unnamed_1
Caption: The lists of the primers’ sequences used for validation were compiled in Supplementary Table **1**  Click here for additional data file

Genes (51): BCL6, BMPR1A, BCL2L2, BCL2L1, AFF1, BLM, ADAMTS20, BCR, BIRC2, KNL1, BUB1B, BCL9, AKT3, BAP1, AURKB, BLNK, BRIP1, CBL, ARID1A, APC, CARD11, ADGRB3, AKAP9, ARNT, ASXL1, AXL, AKT1, BCL2, ABL2, BRD3, ATF1, BTK, AURKA, BCL10, AKT2, ALK, AFF3, BRAF, AR, ABL1, ACVR2A, BIRC5, ARID2, ATRX, ATM, BCL11A, BIRC3, AURKC, BCL11B, ATR, BCL3
Column: Table_1.XLSX-Supp_Table_2-Supplementary_Table_2_List_of_genes_covered_in_the_Comprehensive_Cancer_Panel
Caption: The lists of the primers’ sequences used for validation were compiled in Supplementary Table **1**  Click here for additional data file

Genes (51): CDC73, EGFR, CSF1R, DDB2, DPYD, DDR2, DCC, COL1A1, DST, CDKN2A, CDH2, CEBPA, CCND2, CRBN, EP300, CREB1, EML4, CYP2D6, EP400, CDH1, CYLD, CRTC1, CTNNA1, CMPK1, CCND1, CIC, CYP2C19, CRKL, CDK6, CDH20, DICER1, DDIT3, CDKN2C, CREBBP, CD79A, CDK4, CDH5, CDK12, CDH11, CTNNB1, DEK, CSMD3, CDK8, CD79B, CDKN2B, CHEK2, CHEK1, CKS1B, DAXX, DNMT3A, CCNE1
Column: Table_1.XLSX-Supp_Table_2-Unnamed_1
Caption: The lists of the primers’ sequences used for validation were compiled in Supplementary Table **1**  Click here for additional data file

Genes (51): EPHA7, GATA3, FANCF, EPHB4, EPHB6, FGFR4, FOXP4, FOXO1, ERBB4, FANCA, FOXO3, FANCD2, FLCN, FBXW7, FLT1, ERG, GDNF, EXT2, GATA2, ESR1, EPHB1, ERCC1, ETV1, ERCC3, AMER1, ERCC4, ETS1, FOXP1, FN1, FGFR3, ERCC5, FZR1, FAS, GATA1, ERCC2, EXT1, FOXL2, EPHA3, ETV4, ERBB3, FGFR2, EZH2, FANCG, FGFR1, FLT3, FANCC, G6PD, FLT4, FLI1, FH, ERBB2
Column: Table_1.XLSX-Supp_Table_2-Unnamed_2
Caption: The lists of the primers’ sequences used for validation were compiled in Supplementary Table **1**  Click here for additional data file

Genes (51): KDM5C, JAK3, GNAS, JAK2, HIF1A, IKBKE, HRAS, IKBKB, ADGRL3, IL2, HSP90AB1, GNAQ, IL21R, JUN, HNF1A, KIT, IL7R, IGF2, ING4, IRF4, KDM6A, ITGB3, JAK1, KAT6B, ITGA10, KAT6A, GUCY1A2, HSP90AA1, ITGB2, LAMP1, IRS2, KLF6, CILK1, IGF2R, ADGRA2, HOOK3, LCK, IKZF1, LIFR, ITGA9, IDH2, KEAP1, IDH1, KDR, GRM8, IGF1R, GNA11, HCAR1, HLF, IL6ST, KRAS
Column: Table_1.XLSX-Supp_Table_2-Unnamed_3
Caption: The lists of the primers’ sequences used for validation were compiled in Supplementary Table **1**  Click here for additional data file

Genes (50): MARK4, MUTYH, MAP2K1, MYB, LTK, MMP2, MTRR, MALT1, MARK1, MAPK8, NBN, MCL1, MAPK1, KMT2C, MLH1, MDM2, MYC, MPL, MET, MSH2, MAP2K4, MITF, LPP, LTF, MTOR, MYCN, NCOA1, MRE11, MLLT10, MAF, MAP3K7, KMT2A, MDM4, MYD88, MYCL, MAML2, MAP2K2, MN1, MAFB, MAGI1, LRP1B, MBD1, NCOA2, MAGEA1, MUC1, MTR, MSH6, MYH9, MYH11, MEN1
Column: Table_1.XLSX-Supp_Table_2-Unnamed_4
Caption: The lists of the primers’ sequences used for validation were compiled in Supplementary Table **1**  Click here for additional data file

Genes (51): PAX8, PKHD1, PIK3CD, PAX7, NTRK3, PIK3CG, PIK3CA, PMS2, NTRK1, PARP1, PLAG1, PML, NKX2-1, PLCG1, PGAP3, PDE4DIP, NCOA4, PER1, PIK3R2, NFKB2, NOTCH2, PAK3, PIK3CB, NUMA1, NLRP1, NF1, PDGFRB, PAX5, NRAS, PBRM1, PAX3, NFKB1, NUP98, PMS1, PIM1, PIK3C2B, NPM1, PIK3R1, NFE2L2, NIN, NF2, NOTCH4, NSD1, PDGFRA, PLEKHG5, PDGFB, NOTCH1, PHOX2B, PALB2, NUP214, PBX1
Column: Table_1.XLSX-Supp_Table_2-Unnamed_5
Caption: The lists of the primers’ sequences used for validation were compiled in Supplementary Table **1**  Click here for additional data file

Genes (50): RECQL4, PPP2R1A, ROS1, SDHC, SDHA, SDHD, SDHB, RNASEL, SBDS, SMARCB1, RRM1, PPARG, PTPRT, PTGS2, SMO, SOX11, POT1, SF3B1, PRKDC, PRDM1, SMARCA4, SOX2, RNF2, RPS6KA2, SMAD4, SETD2, PTPN11, RHOH, REL, PSIP1, RB1, SGK1, RALGDS, RUNX1T1, SMUG1, PTEN, POU5F1, RAD50, RUNX1, RAF1, SOCS1, SMAD2, PRKAR1A, PTPRD, SH2D1A, RARA, SAMD9, RET, RNF213, PTCH1
Column: Table_1.XLSX-Supp_Table_2-Unnamed_6
Caption: The lists of the primers’ sequences used for validation were compiled in Supplementary Table **1**  Click here for additional data file

Genes (52): TAL1, SYNE1, TP53, TSC2, XPA, TET2, UBR5, UGT1A1, TCF3, TIMP3, TBX22, TAF1, TRRAP, TNFAIP3, TAF1L, TNK2, TCL1A, TRIM33, XRCC2, TET1, XPC, ZNF521, TLR4, TSC1, TSHR, THBS1, TCF7L2, TRIP11, WRN, NSD2, TGFBR2, TCF7L1, XPO1, TOP1, STK36, ZNF384, SRC, USP9X, SUFU, TRIM24, TLX1, STK11, TPR, TFE3, SSX1, SYK, WT1, TNFRSF14, VHL, TGM7, WAS, TCF12
Column: Table_1.XLSX-Supp_Table_2-Unnamed_7
Caption: The lists of the primers’ sequences used for validation were compiled in Supplementary Table **1**  Click here for additional data file

Genes (60): ERG, KDR, FANCA, NRAS, EP400, PRKDC, KEAP1, MUC1, SYNE1, TP53, CDKN2B, EP300, ADGRB3, CHEK2, ATM, KRAS, TET1, SMAD2, ADAMTS20, TRRAP, PDGFB, HOOK3, LIFR, DICER1, MMP2, EPHA3, PIK3CB, PTPRD, BMPR1A, CBL, SF3B1, CSMD3, FOXP1, CARD11, NUP98, EPHA7, LRP1B, NCOA2, HSP90AA1, MYH9, NSD1, APC, ATR, TCF7L2, AKAP9, ROS1, FBXW7, ERBB3, FN1, KMT2D, COL1A1, DPYD, ITGB2, DNMT3A, MYH11, KAT6A, SMAD4, PIK3R1, MYC, BCL11B
Column: Table_1.XLSX-Supp_Table_5-Unnamed_4
Caption: The lists of the primers’ sequences used for validation were compiled in Supplementary Table **1**  Click here for additional data file

Genes (40): PPP2R1A, REL, PTPRD, SMAD4, RNF213, KRAS, MTRR, LRP1B, AMER1, NIN, ARID1A, TCF7L2, PER1, KMT2D, ZNF521, TCL1A, ADAMTS20, FBXW7, TAF1, SYNE1, FLCN, SOX11, ROS1, TCF3, DST, ESR1, EP400, RPS6KA2, NUP214, TAL1, MYH9, PDE4DIP, CDH1, APC, TET2, PTPRT, RECQL4, TP53, MSH6, WRN
Column: Table_1.XLSX-Supp_Table_6-Unnamed_4
Caption: The lists of the primers’ sequences used for validation were compiled in Supplementary Table **1**  Click here for additional data file

Paper: PMC5513919
